Source: Rummagene, which extracts columns of genes from supplementary tables. Genes are given as human symbols even where the study used another organism, and not in the table's order.

Genes (367): ABAT, ABCA3, ABCC2, ABHD2, ABLIM1, ACOX2, ADCY1, ADCY9, ADD3, AFF1, AGR2, AKAP1, ALDH3A2, ALDH3B1, AMFR, ANXA9, APOA1, APOA2, AQP3, AR, AREG, ARID5A, ARL3, ARPC1B, ARSB, ASB13, ASCL1, ASH2L, ASS1, ATP2B4, B4GALT1, BAG1, BATF, BCAS3, BCL11B, BCL2, BGLAP, BHLHE40, BLVRB, BRCA1, BTG3, CA12, CA2, CACNA2D2, CALB2, CALCR, CANT1, CAV1, CBFA2T3, CCN5, CCNA1, CCND1, CD24, CD44, CD9, CDC20, CDC6, CDH1, CELSR1, CELSR2, CHPT1, CHST8, CISH, CITED1, CITED2, CITED4, CKB, CLDN7, CLIC3, COMT, COX6C, CPE, CRH, CRHBP, CTNNA1, CXCL12, CXCL14, CYP26B1, CYP27B1, CYP4F11, DCXR, DEPTOR, DHCR7, DHH, DHRS2, DHRS3, DLC1, DLG5, DNAJC1, DNAJC12, DTYMK, DUSP2, DYNLT3, EEIG1, EGR3, ELF1, ELF3, ELOVL2, ELOVL5, EMP2, ENDOD1, EP300, EPO, ESR1, ESRP2, ETFB, F7, FABP5, FARP1, FASN, FCMR, FDFT1, FGFR3, FHL2, FKBP4, FKBP5, FLNB, FOS, FOXC1, FRK, GAB2, GAL, GALE, GATA3, GATA6, GBA1, GFRA1, GFUS, GHRHR, GHRL, GINS2, GJA1, GJB3, GLA, GLI3, GPER1, GREB1, GSTM3, HES1, HMGCS2, HMOX1, HOMER2, HPRT1, HR, HSPA4L, HSPB8, HSPD1, ID2, IDH2, IGF1R, IGFBP2, IGFBP4, IGSF1, IL17RB, IL4R, IL6ST, IMPA2, INHBB, INPP5F, ISG20, ISG20L2, ITPK1, JAK1, JAK2, KAZN, KCNK15, KCNK5, KDM4B, KIF20A, KLF10, KLF4, KLK10, KLK11, KMT2D, KRT13, KRT15, KRT18, KRT19, KRT8, LAD1, LAMC2, LARGE1, LDHA, LLGL2, LRIG1, LSR, LTF, MAPK1, MAPK13, MAPT, MAST4, MDK, MDM2, MED13L, MED24, MEST, METTL3, MICB, MINDY1, MLPH, MMP14, MOCS2, MPPED2, MREG, MSMB, MSTN, MUC1, MYB, MYBBP1A, MYBL1, MYC, MYOF, NAB2, NADSYN1, NAV2, NBL1, NCOA4, NCOR2, NHERF1, NMU, NPY1R, NRIP1, NXT1, OCSTAMP, OLFM1, OLFML3, OPN3, OVOL2, P2RY2, PAPSS2, PCP4, PDCD4, PDGFRB, PDLIM3, PDZK1, PELP1, PERP, PEX11A, PGR, PKP3, PLAAT3, PLAC1, PLK4, PLXNB1, PMAIP1, PODXL, PPARG, PPIF, PRKAR2B, PRLR, PRSS23, PTGER3, PTGES, PTPN6, PTPRN, RAB17, RAB31, RABEP1, RAPGEFL1, RARA, RASGRP1, RBBP5, RBBP8, REEP1, RET, RETREG1, RHOBTB3, RHOD, RNASEH2A, RPS6KA2, RRP12, S100A9, SCARB1, SCNN1A, SCUBE2, SEC14L2, SEMA3B, SERPINA1, SERPINA3, SERPINA5, SERPINB9, SFN, SFR1, SFRP1, SGK1, SH3BP5, SIAH2, SLC16A1, SLC19A2, SLC1A1, SLC1A4, SLC22A5, SLC24A3, SLC26A2, SLC27A2, SLC29A1, SLC2A1, SLC2A8, SLC34A2, SLC37A1, SLC39A6, SLC7A2, SLC7A5, SMAD6, SNX10, SNX24, SORD, SOX3, SRA1, SRD5A1, ST14, ST6GALNAC2, STAR, STC2, STIL, SULT2B1, SVIL, SYBU, SYNGR1, SYT12, TBC1D30, TEK, TFAP2C, TFF1, TFF3, TFPI2, TGFB3, TGFBR2, TGIF2, TGM2, TH, THSD4, TIAM1, TIPARP, TJP3, TMEM164, TMPRSS3, TNFRSF11B, TNNC1, TOB1, TOP2A, TPBG, TPD52L1, TPH2, TPSAB1, TRIM24, TRIM25, TRIM29, TSHB, TSKU, TSPAN13, TST, TTC39A, TUBB2B, UGCG, UGDH, UNC119, UNC13B, WBP2, WFS1, WNT7A, WWC1, XBP1, XRCC3, ZFP36, ZNF185, ZNF366
Column: 41467_2022_30831_MOESM5_ESM.xlsx-Supplementary_Data_3-ER_target_Gene_374_genes
Caption: how ERα, TEAD, YAP bind chromatin in MCF-7 cells, we analyzed previously published ChIP-seq datasets41,4**3**  Supplementary Data 3

Genes (211): ABAT, ABCC2, ABHD2, ABLIM1, ACOX2, ADCY1, ADCY9, AGR2, AKAP1, ALDH3B1, ANXA9, AQP3, AREG, ARSB, ASB13, ASCL1, ASS1, ATP2B4, B4GALT1, BATF, BCL11B, BCL2, BRCA1, BTG3, CA12, CA2, CALB2, CALCR, CAV1, CBFA2T3, CCN5, CCNA1, CCND1, CD44, CD9, CELSR1, CELSR2, CHPT1, CISH, CITED1, CITED4, CLIC3, COMT, COX6C, CXCL12, CXCL14, CYP26B1, CYP27B1, DEPTOR, DHCR7, DHRS2, DLC1, DLG5, DNAJC12, DTYMK, DUSP2, DYNLT3, EEIG1, EGR3, ELF1, ELOVL2, ELOVL5, EMP2, ESR1, FARP1, FASN, FCMR, FHL2, FKBP4, FLNB, FOS, FOXC1, FRK, GAL, GFRA1, GINS2, GJB3, GLA, GPER1, GREB1, HPRT1, HR, HSPB8, ID2, IGFBP4, IGSF1, IL17RB, IL4R, INHBB, ISG20, ITPK1, JAK2, KAZN, KCNK15, KCNK5, KLF10, KLF4, KRT13, KRT15, KRT18, KRT19, KRT8, LAD1, LDHA, LRIG1, LTF, MAPK13, MED13L, MED24, METTL3, MLPH, MPPED2, MREG, MSMB, MUC1, MYB, MYBBP1A, MYBL1, MYC, MYOF, NAB2, NADSYN1, NAV2, NBL1, NHERF1, NPY1R, NRIP1, NXT1, OLFM1, OLFML3, OPN3, P2RY2, PAPSS2, PCP4, PDZK1, PERP, PGR, PKP3, PLXNB1, PMAIP1, PODXL, PPARG, PPIF, PRLR, PRSS23, PTGER3, PTGES, PTPRN, RAB31, RAPGEFL1, RARA, RASGRP1, RET, RHOBTB3, RHOD, RRP12, S100A9, SCARB1, SCNN1A, SCUBE2, SEC14L2, SEMA3B, SERPINA1, SERPINA3, SERPINA5, SGK1, SH3BP5, SIAH2, SLC19A2, SLC1A1, SLC22A5, SLC24A3, SLC26A2, SLC27A2, SLC29A1, SLC2A1, SLC39A6, SLC7A2, SLC7A5, SMAD6, SNX10, ST6GALNAC2, STC2, SULT2B1, SYBU, SYNGR1, SYT12, TBC1D30, TFF3, TGFB3, TGIF2, TGM2, TH, THSD4, TJP3, TMEM164, TMPRSS3, TNFRSF11B, TPBG, TPD52L1, TRIM29, TSKU, TSPAN13, TST, TTC39A, UGCG, UGDH, WWC1, XBP1, XRCC3, ZNF185
Column: 41467_2022_30831_MOESM5_ESM.xlsx-Supplementary_Data_3-0_75-XMU-MP-1_downregulated_ER_Target_gene_211_genes
Caption: how ERα, TEAD, YAP bind chromatin in MCF-7 cells, we analyzed previously published ChIP-seq datasets41,4**3**  Supplementary Data 3

Genes (165): ABAT, ABCC2, ABHD2, ABLIM1, ACOX2, ADCY1, ADCY9, AGR2, AKAP1, ALDH3B1, ANXA9, AQP3, AREG, ARSB, ASB13, ASCL1, ASS1, ATP2B4, BATF, BCL11B, BCL2, CA12, CALCR, CAV1, CBFA2T3, CCN5, CCND1, CD9, CELSR1, CELSR2, CHPT1, CISH, CITED1, CITED4, COX6C, CXCL12, CYP26B1, DEPTOR, DHCR7, DHRS2, DLC1, DLG5, DNAJC12, DUSP2, DYNLT3, EEIG1, EGR3, EMP2, ESR1, FARP1, FASN, FHL2, FKBP4, FLNB, FOS, FOXC1, FRK, GINS2, GPER1, GREB1, HR, IGFBP4, IGSF1, INHBB, ISG20, ITPK1, JAK2, KAZN, KCNK15, KCNK5, KLF10, KLF4, KRT13, KRT18, KRT19, KRT8, LRIG1, MAPK13, MED13L, MLPH, MPPED2, MREG, MSMB, MUC1, MYB, MYBBP1A, MYOF, NAB2, NAV2, NHERF1, NPY1R, NRIP1, OLFML3, P2RY2, PAPSS2, PCP4, PDZK1, PERP, PGR, PKP3, PLXNB1, PMAIP1, PODXL, PPARG, PPIF, PRLR, PRSS23, PTGES, RAB31, RAPGEFL1, RARA, RASGRP1, RET, RHOBTB3, RHOD, RRP12, S100A9, SCARB1, SCUBE2, SEC14L2, SEMA3B, SERPINA1, SERPINA3, SERPINA5, SGK1, SH3BP5, SIAH2, SLC19A2, SLC1A1, SLC24A3, SLC26A2, SLC27A2, SLC29A1, SLC2A1, SLC39A6, SLC7A2, SLC7A5, SNX10, ST6GALNAC2, STC2, SULT2B1, SYBU, SYNGR1, SYT12, TBC1D30, TFF3, TGFB3, TGIF2, TGM2, TH, THSD4, TJP3, TMEM164, TMPRSS3, TNFRSF11B, TPBG, TPD52L1, TSKU, TST, TTC39A, UGCG, UGDH, WWC1, XBP1, ZNF185
Column: 41467_2022_30831_MOESM5_ESM.xlsx-Supplementary_Data_3-0_75-XMU-MP-1_downregulated_ER_Target_gene_ER_binding_165_genes
Caption: how ERα, TEAD, YAP bind chromatin in MCF-7 cells, we analyzed previously published ChIP-seq datasets41,4**3**  Supplementary Data 3

Genes (139): ABAT, ABCC2, ABHD2, ABLIM1, ACOX2, ADCY1, ADCY9, AGR2, AKAP1, ALDH3B1, ANXA9, AREG, ARSB, ASB13, ASS1, ATP2B4, BATF, BCL11B, BCL2, CA12, CALCR, CCN5, CCND1, CD9, CELSR1, CELSR2, CHPT1, CISH, CITED4, COX6C, CXCL12, CYP26B1, DEPTOR, DHRS2, DLC1, DLG5, DNAJC12, DUSP2, DYNLT3, EEIG1, EGR3, EMP2, ESR1, FARP1, FASN, FHL2, FKBP4, FLNB, FOS, FOXC1, FRK, GINS2, GPER1, GREB1, IGFBP4, IGSF1, INHBB, ISG20, ITPK1, JAK2, KAZN, KCNK15, KCNK5, KLF10, KLF4, KRT13, KRT18, KRT19, KRT8, LRIG1, MAPK13, MED13L, MLPH, MPPED2, MREG, MSMB, MYB, MYOF, NAB2, NAV2, NHERF1, NRIP1, OLFML3, P2RY2, PAPSS2, PCP4, PDZK1, PERP, PGR, PMAIP1, PODXL, PPARG, PPIF, PRLR, PRSS23, RAB31, RARA, RASGRP1, RET, RHOBTB3, RHOD, S100A9, SCARB1, SEMA3B, SERPINA1, SERPINA3, SGK1, SH3BP5, SIAH2, SLC19A2, SLC1A1, SLC24A3, SLC27A2, SLC39A6, SLC7A2, SLC7A5, SNX10, ST6GALNAC2, SULT2B1, SYBU, SYNGR1, SYT12, TBC1D30, TFF3, TGM2, THSD4, TJP3, TMEM164, TMPRSS3, TNFRSF11B, TPBG, TPD52L1, TSKU, TST, TTC39A, UGCG, WWC1, XBP1, ZNF185
Column: 41467_2022_30831_MOESM5_ESM.xlsx-Supplementary_Data_3-0_75-XMU-MP-1_downregulated_ER_Target_gene_ER_TEAD_cobind_139_genes
Caption: how ERα, TEAD, YAP bind chromatin in MCF-7 cells, we analyzed previously published ChIP-seq datasets41,4**3**  Supplementary Data 3

Genes (26): AQP3, ASCL1, CAV1, CBFA2T3, CITED1, DHCR7, HR, MUC1, MYBBP1A, NPY1R, PKP3, PLXNB1, PTGES, RAPGEFL1, RRP12, SCUBE2, SEC14L2, SERPINA5, SLC26A2, SLC29A1, SLC2A1, STC2, TGFB3, TGIF2, TH, UGDH
Column: 41467_2022_30831_MOESM5_ESM.xlsx-Supplementary_Data_3-0_75-XMU-MP-1_downregulated_ER_Target_gene_ER_only_bind_26_genes
Caption: how ERα, TEAD, YAP bind chromatin in MCF-7 cells, we analyzed previously published ChIP-seq datasets41,4**3**  Supplementary Data 3

Genes (5): CCND1, ESR1, GREB1, MYB, TFF1
Column: 41467_2022_30831_MOESM7_ESM.xlsx-Fig1-Unnamed_4; 41467_2022_30831_MOESM7_ESM.xlsx-Fig1-Unnamed_11; 41467_2022_30831_MOESM7_ESM.xlsx-Fig1-Unnamed_19; 41467_2022_30831_MOESM7_ESM.xlsx-Fig1-Unnamed_26

Genes (5): CCND1, ESR1, GREB1, PDZK1, PSEN2
Column: 41467_2022_30831_MOESM7_ESM.xlsx-Fig4-Fig4_j; 41467_2022_30831_MOESM7_ESM.xlsx-Fig4-Fig4_m

Genes (5): CCN2, ESR1, GREB1, PDZK1, PSEN2
Column: 41467_2022_30831_MOESM7_ESM.xlsx-Fig5-Fig5_i; 41467_2022_30831_MOESM7_ESM.xlsx-Supplementary_Fig_9-Unnamed_14

Genes (5): ESR1, GREB1, PDZK1, PSEN2, TEAD2
Column: 41467_2022_30831_MOESM7_ESM.xlsx-Supplementary_Fig_5-5e

Paper: PMC9163075
